Paper: PMC12837073
Gene lists read by software from the paper's tables and supplementary files (Rummagene). Names were converted to human gene symbols, whatever the organism studied; row order is not kept.

Column: 12864_2025_Article_12513.nxml-Table_2-Hs_Identifier
Genes (16): STK11 STK17A LATS1 PRKG2 FRK NRBP1 SCYL3 LCK TP53RK MAP3K1 ACVR1C STKLD1 CDC7 ACVR1 NPR2 RYK

Column: 12864_2025_Article_12513.nxml-Table_3-Hs_identifier
Genes (10): PAK3 CDK5 MARK1 BRSK2 SNRK RPS6KA3 MARK2 DYRK2 GSK3B CDK11A

Column: 12864_2025_12513_MOESM1_ESM.xlsx-Fh_kinome-Unnamed_3
Genes (43): ZHX2 SPG21 HASPIN SRC CLK1 SYK PTK2 EPHA1 TTK STK24 TBK1 INSR CHEK2 CAMK1 DMPK PDK1 MAP3K13 CSK PIM1 TNK2 EGFR PKN1 PTK7 RYK NRBP1 CDC7 DYRK1A PRKG1 SGK1 TEC EIF2AK3 FER MUSK CAMKK2 AKT1 DAPK1 PLK1 TTBK2 PHKA2 CAMK2B CASK PRRT2 PRKD1

Column: 12864_2025_12513_MOESM1_ESM.xlsx-Fh_kinome-Unnamed_4
Genes (41): STK16 RIOK1 MAPK8 PRKCA MAK CDK10 PRKCI LIMK1 CDK7 SNRK PASK NIM1K CDK9 CDK12 ZHX2 CDK5 DYRK2 MAP2K1 MAPK15 MELK MAPK3 NEK6 SLK DYRK1A SIK2 SPG21 RIOK2 MARK1 BMP2K CDK4 DAPK1 MSN ILK MAP3K13 PLK1 MAP4K5 CDK8 KSR1 EIF2AK4 PLK4 CHEK1

Column: 12864_2025_12513_MOESM1_ESM.xlsx-AGC-Unnamed_16
Genes (14): PRKG1 ROCK1 GRK2 RPS6KA3 RPS6KA1 MAST3 PDK1 LATS1 PKN2 GRK5 AKT3 SGK1 STK38L PRKG2

Column: 12864_2025_12513_MOESM1_ESM.xlsx-CAMK-Unnamed_19
Genes (17): STK17A MARK2 PNCK SIK2 MELK DAPK1 MAPKAPK3 SNRK DCLK3 BRSK2 MYLK STK11 CHEK2 MARK1 CASK PIM1 PKD1

Column: 12864_2025_12513_MOESM1_ESM.xlsx-CAMK-Unnamed_24
Genes (10): MARK2 STK33 CHEK1 TTN SIK3 STK17A SPEG DAPK2 PASK NIM1K

Column: 12864_2025_12513_MOESM1_ESM.xlsx-CMGC-Unnamed_19
Genes (23): CDK17 NLK CDK11A CDKL1 CDK8 CDK20 DYRK2 SRPK2 GSK3B CDK12 CILK1 CDKL2 CDK6 DYRK4 CDK7 CLK2 CDK5 HIPK1 MAPK10 CDK9 DYRK1B CDK16 CDK10

Column: 12864_2025_12513_MOESM1_ESM.xlsx-CMGC-Unnamed_24
Genes (6): CDK2 DYRK2 GSK3A CDK14 CLK4 GSK3B

Column: 12864_2025_12513_MOESM1_ESM.xlsx-Others-Unnamed_19
Genes (21): SCYL1 NEK7 ULK3 AURKB TP53RK NEK11 NEK4 PLK1 BMP2K PLK4 ULK4 STKLD1 NRBP1 TLK2 NEK1 TTK SCYL2 SCYL3 CDC7 ULK2 GAK

Column: 12864_2025_12513_MOESM1_ESM.xlsx-STE-Unnamed_19
Genes (12): GCK MAP3K5 MAP2K1 SLK PAK5 MST1 MAP3K1 PAK3 MAP2K7 MAP4K4 PAK1 OSR1

Column: 12864_2025_12513_MOESM1_ESM.xlsx-TK-Unnamed_13
Genes (19): RYK ABL1 SYK EGFR LCK FYN PTK7 TEC FRK ROR2 FGFR4 INSRR FES PTK2 ZAP70 INSR FGFR3 FGFR2 TNK2

Column: 12864_2025_12513_MOESM1_ESM.xlsx-TK-Unnamed_18
Genes (7): INSR ALK FYN TNK2 FLT3 CSK IGF1R

Column: 12864_2025_12513_MOESM1_ESM.xlsx-TKL-Unnamed_13
Genes (8): ACTR2 MAP3K10 ACVR1 LIMK1 KSR2 BRAF ILK ACVR1C
